Paper: PMC5620234
Gene lists read by software from the paper's tables and supplementary files (Rummagene). Names were converted to human gene symbols, whatever the organism studied; row order is not kept.

Column: oncotarget-08-68038-s002.docx-0-Gene
Caption: resulted from a variety of changes in gene expression with no dominant driver gene. **Supplementary Table 1**
Genes (506): HDAC10, IL1R1, PPARGC1A, ENDOG, GNAQ, CASP7, FANCL, BAD, PIK3CA, KMT2D, BCL2, GADD45A, COL3A1, FZD7, IKBKB, KLF4, SKP1, WNT5A, FBXW7, H3-5, B2M, GNG4, HGF, MAML2, POLR2D, SOCS2, POLB, DLL1, THBS1, MAPT, PIK3CG, HHEX, ABL1, TET2, IKBKG, MAP3K8, CCNE1, IL7R, RNF43, SFRP1, TCF3, WNT7B, CASP8, HSPA1A, MAPK9, MED12, GNG7, DTX1, UBB, XRCC4, ALKBH2, INHBA, H3-3A, LIF, CDC14B, TNFSF10, AR, FOXO4, MTOR, CSF3R, TMPRSS2, ITGA2, DTX3, THBS4, BRIP1, EFNA1, FGFR2, ITGA8, ATR, IL15, ASXL1, CACNA2D2, SMAD3, COL4A6, WNT2B, JAK1, MET, SKP2, PHF6, MAPK10, RAD50, NFE2L2, HRAS, H2AX, CUL1, EP300, GRIA3, RFC4, HDAC2, TGFBR2, TNFRSF10B, CACNA1H, MEN1, PTPN11, PLD1, MAPK12, TP53, FAS, HDAC5, FANCE, SPOP, RASGRP2, FZD8, CACNA1C, BAIAP3, TLR2, RHOA, CDK2, BMP4, VEGFA, SP1, TBL1XR1, STAT1, CREB5, BNIP3, KIT, PIK3R1, KRAS, GSK3B, PLA2G4C, GNG12, FGFR3, PLA2G2A, BMP7, RUNX1, EYA1, IRS1, GRB2, SMARCB1, TNFAIP3, HDAC4, DDIT3, DTX4, ID2, FUT8, THEM4, BMPR1B, PRKAR2B, SPP1, FOS, FZD3, PPP2CB, HSP90B1, WNT4, HES1, PCNA, DUSP5, CCND3, HOXA11, CEBPA, SMAD9, SPRY2, IRAK2, MLLT3, NOTCH2, CCNA2, PIK3CD, PPP3CB, MDC1, SMC3, BAX, PDGFD, ITGA6, PDGFA, BID, CDH1, MLF1, LAMA5, CDC6, NBN, RAC3, SOX9, FGFR1, EIF4EBP1, PGF, PTTG2, EFNA3, CACNB3, COL4A5, CYLD, SHC2, HELLS, CREB3L1, MCM5, IDH2, NKD1, RAC2, SMAD4, PRKAR1B, LEPR, CDKN1B, RAC1, RAF1, LTBP1, TSLP, SIX1, FEN1, HHIP, PRKX, PIM1, MUTYH, ACVR1B, SFRP2, MMP7, RB1, GATA2, NF2, GTF2H3, IL11RA, WEE1, SMC1A, SHC1, BMP5, PTEN, AFDN, TTK, COL1A1, H3C10, RPS6KA5, RAD21, PDGFC, CD14, MAP2K2, GAS1, MAP2K6, AKT1, ZBTB16, CAMK2B, NF1, RPS27A, PLCG2, CACNA2D3, CCND1, CIC, POLD4, PPARG, ERCC6, GNAS, PLAT, MAP3K14, ALKBH3, ARID1A, PIK3R3, WIF1, ITGA9, GADD45G, RBX1, NASP, CACNA2D1, MAPK1, AXIN2, CASP3, COL5A2, GLI3, SF3B1, HSPA6, GHR, GPC4, ARNT2, MAPK3, MAPK8, CCNB1, PIK3R5, NFKBIZ, PIK3CB, PRDM1, VEGFC, PRKACA, SETBP1, MAP3K5, MAP2K4, PLCB1, HDAC6, TGFB1, CACNG4, STAG2, SYK, CACNB2, NR4A1, SOS1, NRAS, MCM4, NFKB1, CASP9, XPA, JAK2, ACVR2A, TGFB2, KAT2B, TGFB3, SPRY4, NOTCH3, ID4, DNMT3A, PLA2G4A, MSH6, TSC1, PLA1A, SRSF2, APC, HSPA2, SMARCA4, U2AF1, UBE2T, MYD88, SUV39H2, TFDP1, KDM5C, NGFR, NSD1, CDC25B, RRAS2, COL4A3, ID1, EFNA5, POLR2J, KDM6A, HOXA10, FN1, BMP6, NUMBL, BAP1, MDM2, ITGB8, MCM2, JAG2, ITGB3, LAMB3, E2F1, DNMT1, CDK6, NTRK2, SIN3A, RELA, BRCA1, TNFRSF10A, JAG1, FANCF, ETS2, AXIN1, IGF1R, TIAM1, STAT3, ITGA3, IL6R, DDIT4, VHL, CNTFR, PPP3CA, LFNG, FANCC, RUNX1T1, LEF1, IGF1, MAP2K1, MAD2L2, PRKCA, COL27A1, NSD3, COMP, EZH2, PLCE1, CD40, CDKN1A, PDGFRA, COL1A2, PPP2R1A, WNT6, IL20RA, FGF13, MCM7, TCF7L1, FLNA, DAXX, ERCC2, HSPB1, ATRX, MAP3K1, LIG4, EGFR, PRKACB, HOXA9, COL5A1, RFC3, SFN, KMT2C, ANGPT1, PPP3CC, CACNA1D, LAT, PBRM1, MYC, PBX3, MAPK8IP2, CREB3L4, JAK3, HDAC1, JUN, CBLC, SMAD2, ARID1B, GLI1, MAP3K20, MNAT1, CDKN2C, NTHL1, CCND2, IL2RB, RET, DUSP6, CDKN1C, PRKCB, RAD52, NCOR1, TLR4, BCOR, PLCB4, BRAF, FGF2, CDK4, IL1RAP, PRKDC, INHBB, ITGB4, MGMT, EGF, AKT3, TSPAN7, PPP2R2C, MECOM, MAP3K13, SFRP4, CAPN2, MLH1, PLA2G4F, POLR2H, DLL4, CDC14A, PIK3R2, STMN1, AMER1, FST, IRAK3, CHUK, SMO, SOS2, ETV1, DUSP8, E2F5, PPP3R1, CBL, DUSP10, TRAF7, NOTCH1, PTCH1, IDH1, PBX1, FLNC, PRKAR2A, DDB2, PRLR, FGF7, BAMBI, ITGA7, POLE2, KITLG, PML, MYB, PRKAA2, FLT1, GADD45B, CTNNB1, ZIC2, PLAU, MSH2, NUPR1, ATM, CDKN2B, RPS6KA6, HDAC11, BCL2L1, APH1B, STK11, NSD2, FUBP1, AKT2, SETD2, SOCS3, H3C2, GNA11, EPOR, FANCG, SPRY1, IGFBP3, CLCF1, RASA4, ARID2, PDGFRB, WNT5B, HMGA1, LIFR, ERBB2, MFNG, NFKBIA, ITGB6, CHEK2
